Paper: PMC7455941
Source: Rummagene, which extracts columns of genes from supplementary tables. Genes are given as human symbols even where the study used another organism, and not in the table's order.

Column: FSN3-8-3989-s001.docx-0-Sample
Caption: Chemical composition of the formulated flour was characterized in our study (Table **S1**)  Table S1  Click here for additional data file
Genes (5): FAU RPS15 RPS20 RPS25 RPS5
